Paper: PMC12331497 (part 3 of 3)
Source: Rummagene, which extracts columns of genes from supplementary tables. Genes are given as human symbols even where the study used another organism, and not in the table's order.

Column: Table4.xlsx-brown_module-Unnamed_0
Genes (516): COL5A3, CLDN12, TTBK1, GPC1, MAP2K2, STAT3, ARF5, CNIH4, OGFR, IQSEC1, BCL2L1, NACAD, SAR1A, CERCAM, CHCHD10, TMEM134, PTGDS, NPTXR, PLXNB3, NCDN, DMTN, CKMT1A, AP2M1, PITPNM1, DIRAS1, STXBP2, ACSL1, BMI1, ITM2C, SCAND1, RNASE1, NRSN2, H1-10, TRIM28, FLOT1, GABRG1, CHRM1, TMEM147, IQSEC2, OGDH, FAM120AOS, EMX1, TBC1D10B, FAAH, PTMS, TMEM63A, TESC, TBC1D3G, RNASEK, BCL7B, BDH2, TECPR1, MRPL2, GAPDH, CCNG1, NOXA1, PDE2A, TSC2, MAP1A, FAM110B, CACNA1A, PFN1, CARMIL2, DBP, FAM234A, LRP1, THRA, SYNGR3, GHDC, GTF3C1, APLP1, OTUB1, EXOC3, NRGN, SPRY2, GNAO1, EGLN3, PDE1B, RNF112, SMARCB1, IGSF21, PELI2, CSMD2, PLPPR2, MICAL2, CNOT12, TERF2, WBP2, PARP4, CSNK2B, DTX3, CTSF, FCHO1, PHF1, ZFPM1, ARHGDIA, CSNK1E, CAMK2N2, CHST1, PITPNC1, ICAM5, CEND1, HACL2, NAGPA, NEFL, CITED4, RNH1, PRRT1, CLPTM1, KATNB1, PIP5K1C, SUCLG2, SUGT1, GPAA1, CACNG3, GDI1, CRIP2, FREM2, RAB5C, PAK6, JPH3, IGFBP4, AP2A2, DYRK1B, CORO2B, ERAL1, EPHX1, TMEM160, RBM42, FNBP1L, CCDC85B, MRPL41, SLITRK2, CAMK1G, SYTL2, POLR2A, HECA, THY1, LASP1, ARHGEF4, PNMA6A, TNFRSF25, UNC5A, RXRB, MGRN1, ZFAND2A, KIF17, EEIG1, PPDPF, VPS28, KCTD13, IGSF8, F8A1, SLC25A22, FAIM2, IPO13, CKMT1B, MED25, L1CAM, BRI3, PFDN1, MAPT, SNCB, SEMA4A, GSTK1, LY6E, RTL8A, CPNE5, IDH1, NDUFV1, LRFN2, MYPOP, PCSK1N, PPP2R5B, TMEM151A, UGDH, TPM4, HSD17B14, GRAMD1C, ANK1, TFPT, COX8A, HBA1, PAX6, SLC4A2, ARC, CNTNAP1, PRDM1, ZFAND3, CAMK1, DYSF, MLEC, PPME1, NCK2, OGDHL, LINGO1, STX1A, LPCAT4, CA11, SHISA5, EFHD2, SELENON, EMID1, CADM3, PHF12, GTF3C5, DNM1, RAD23A, ATP5F1D, PRKD1, GRINA, TOLLIP, PELI3, CPLX1, KMT2A, NPLOC4, EIF3F, PYGB, TNRC6A, SF3B4, CALCOCO1, NEURL4, MEIS3, NCOR2, PKNOX2, ATP13A2, GATAD2B, CIC, SSBP3, GPX1, MBOAT7, HPCA, PCBD1, PTPN23, KANSL1, AP3B2, SV2A, AGPAT1, VPS4A, LIFR, RUNDC3A, ACO2, GSTM2, PRKCG, SORCS1, HYOU1, PNPLA2, VPS52, CYP46A1, DHX30, UBALD1, ATP6V0B, PERP, GNAI3, DGKQ, LAGE3, SIN3B, H1-0, RETREG2, SYP, SPTBN2, ERGIC3, APOE, PTPRN, FGF17, APOD, ROGDI, JOSD2, RPRD2, FNDC4, ATP5MC2, CENPT, BRINP2, MAPK8IP1, PLLP, NT5DC3, VPS18, CEP170B, TUBB, FOXRED2, IFIT2, CKB, PACS1, COPB2, RAP1B, ZNF217, NR1H2, USP11, NDUFB7, PPM1B, INF2, TRANK1, CNIH2, TSC22D4, PTK2B, FKBP1A, MECP2, HLA-B, COL9A2, CPLX2, TMEM214, SND1, SRPRA, SGSH, FBXO30, UCKL1, ENO2, MAPK8IP3, NDUFB11, MAPKBP1, GNAI2, SDF4, PODXL2, VSTM2L, VAMP2, CUEDC2, SLC8A2, JOSD1, RAVER1, UNC13A, ATXN7L3, STARD10, RPL39, SH3BGRL3, RNASE4, EIF6, COQ9, B4GALNT4, MPV17, PNCK, CPNE1, ADGRL1, ADRM1, ASIC3, SHANK3, MED24, SLC25A1, MAPRE3, SBDS, PAPOLA, ADGRB2, PKM, MAN2C1, LDOC1, JPH4, MTSS2, EPS8, ACY1, CYBA, UBA1, LTBP4, USP5, SMTN, CHRD, TECR, ELFN2, RHOB, FYTTD1, CARNS1, OLFM2, CAPNS1, PPP2R1A, ANAPC5, ABHD14A, DCLK2, NCKIPSD, NECAB2, PNMA8B, CLIP2, CST3, STRN4, ACKR1, RNF126, UBTD1, EXTL1, SPTAN1, NUDT14, LMF2, PRPF8, TMEM132A, EPHB6, CORO6, IKBKG, SELENOM, CD74, PKD1, CELSR2, GPRIN1, CYGB, G6PD, VWA1, ENG, TMEM179B, DNM2, PLAT, FA2H, ISLR2, NT5DC2, DCTN4, MANBAL, B3GAT3, ATP6V0D1, GPX4, AP2A1, BAIAP3, DBNDD1, CABP1, PRDX5, DISP1, MRPL19, NEUROD2, RTN4R, ZNF680, RAI1, YIF1B, BID, YPEL3, OS9, YJEFN3, PPARGC1A, LENG8, CALY, MAST3, SLC6A7, APC2, MAP1S, ANO8, SNPH, LGI3, TCF4, FRMD6, ACIN1, CAMK2B, PEX14, CELF3, CNNM1, NOC3L, ZNF532, SRM, COPE, TRA2B, RPL36, DTNB, RNF24, STUB1, PCGF1, PTPN6, ITPK1, GPS2, GSS, SLC29A1, CORO1A, ZMPSTE24, GPI, MLF2, NPDC1, PGD, CDC42BPB, HNRNPM, CACNG2, FLI1, OSBPL11, KLHL24, ATP1B2, CYB5R3, CDH2, STIP1, RHBDD2, PRRC2A, TBCB, CCDC92, TUBG2, SCAMP5, PIN1, APLP2, INO80E, EEF1G, KDM3A, ARPC4, ZSWIM6, DDN, PCDH7, C1QC, AP1G2, CIAO3, DUSP26, GIT1, NPM2, MID1IP1, PDXP, PDGFC, HSD11B1L, PRMT2, MAST1, FARSA, MAG, HNRNPH3, CREBBP, ABLIM2, TAMALIN, MARCKSL1, SLC6A17, GRIK5, APPL2, SLC17A7, TMEM94, ZNF385A, SWAP70, FIS1, NFIX, ARHGAP42, GPR108, GUK1, PDZD4, GABRD, ZMYM3

Column: Table4.xlsx-grey_module-Unnamed_0
Genes (601): PROM1, ZMYM6, RUSC1, ITGAV, RPS6, RORB, LY96, ATP6V0A1, RPL27A, SVEP1, FOS, SHC3, ZNF275, ITCH, SAT1, RAB11FIP5, TMT1A, GTF2A1, DHDH, GMNN, SFRP1, IPO8, HSPA1L, MYH7, JUN, SLC15A2, BNIP2, ACVR1, SLC2A10, MCF2L2, GBP1, TM7SF3, RGS5, NTM, GFRA2, TF, EXOSC6, CIT, MSLN, INPP5E, ITGB1BP1, MTHFD2L, KLK6, NUMBL, FOLH1, KPNA2, CMPK1, NRBP2, MMP9, NOCT, CTSZ, SULF2, NPC1, KCNH8, PLCL1, LMAN2L, ATP8B4, STOX2, NUDT18, GPHRB, SOX15, SERPINA3, DTNA, PPTC7, FXR1, JAM3, CDH19, BMP6, LYZ, SLC45A3, HOXD1, PANX2, OR7D2, LARP6, HIBCH, CDKN1C, TSN, EPHB1, PPIC, SLC5A11, KIAA1671, WARS1, DSE, FOLR1, HSPA1A, CXCL8, CCDC117, GEM, ANGPT1, ERAP2, PFKFB3, ST18, SLC14A1, GABRB1, WSB1, GTF2H4, NUDT5, HBB, SRPX, CASP4, SAMD9L, RDH10, ITPKA, HECW2, RAB3GAP1, ZNF471, KCNMB4, FBXL20, CD99L2, FAM162B, DDA1, HSPA6, ZDHHC22, RCVRN, LRRC20, CLDND1, IL6, TAOK1, RPL24, RBP1, SEL1L3, TDRD6, FGL2, RPL7A, HAMP, RPS26, KCNF1, SLC25A27, RPS23, SLAMF8, SLC13A4, GOLGA8A, RNF182, SH3D19, RAC2, DNAJB1, HLA-DRB4, IGFBP6, QDPR, COL8A1, ERGIC2, PDIA2, WDR48, NKD2, CCDC136, SLC24A3, GSTM1, AK3, LDLR, SLC38A2, RETSAT, MEX3C, JPH1, SOX2, ANGPTL2, TMEM25, LINGO2, P2RX7, HSPA1B, EIF4A1, TNFSF10, SLFN11, FAM149A, HCLS1, CCL4L1, POC1B, KCNJ13, TDP1, ZNF22, TNC, POLE4, ECHDC3, PAAF1, LRIG1, FCGR1A, FCGR2A, G3BP1, SLC24A4, HEG1, GRIK1, MOB1B, RPS4Y2, VCF1, ADAMTS9, SLC47A2, GAS1, CAT, LITAF, RNF144B, CPQ, SPRYD3, MAP3K8, SIRAL2, ANKRD13A, IGFBP3, S100A12, NIBAN1, IGDCC4, CPEB4, CHIC2, RNPC3, SIGLEC10, PROX1, FTH1, SASH1, PCNT, PIPOX, ATP10B, PROS1, USP9Y, PLCXD1, TTYH3, GSTT1, RSU1, CD163, NAMPT, F13A1, LHX2, RPL27, ODF2L, BTBD6, DIMT1, TRIM8, RPS27A, ZKSCAN1, PIM1, DEFA1, TAF4, CTSG, TMBIM4, HK2, S100A8, DAAM1, DEDD2, RASAL1, SLC33A2, LPAR5, MYBPC1, IL1B, UGT8, IFI16, RPS8, AP2B1, SCIN, DEFA1B, BTN3A2, RB1CC1, PRKCA, NINJ2, CBFB, BTNL9, CENATAC, CLDN11, RPGR, IFIH1, H2AC19, HBG1, GNPTG, ALCAM, RHBDL3, COPS7A, OAS3, SPAG8, CNDP1, PMP2, MRPS33, PDE7B, SYS1, CDH1, CLYBL, COX7A1, NEK3, PLPPR1, INPP1, ENPP2, CCL2, IGFBP5, BAMBI, GPR37, TMEM167A, CXCL9, NSA2, TIMM10, GADD45B, ALDH9A1, IFRD1, TTC32, ASCC1, CMTM5, DENND6A, ATP5MC1, RNF144A, AGAP1, PPFIA2, NT5DC1, ELOVL2, CLDN20, DBNDD2, KIF19, LY86, POGZ, ELANE, TYROBP, GLDN, PIK3C2B, RPS18, ZNRF3, SLA, PRPF19, OPALIN, TFRC, CCN1, ATF4, PSAT1, JAM2, SLC22A5, SCD, NR4A2, CLXN, IQGAP1, RPL17, LIX1, FBXW7, CES4A, LRP8, FJX1, CYBRD1, SNTB1, MIX23, RPS14, DUSP1, WFIKKN2, MAOB, KCNIP1, COL4A1, SIGLEC14, SPP1, PLSCR4, HNRNPH3, HPR, TKT, SFN, APIP, SPPL2A, CMTM6, CD44, MTHFD2, ANXA3, ZNF536, OR7A5, WLS, MCUB, PDLIM1, UHMK1, PLP1, MYOZ3, GRM3, ZSCAN31, S100A3, ABCC8, WDR59, VPS26A, HNRNPC, BEST1, CCL3L3, NPAS4, LARS2, SHD, TAF15, MYLIP, NDUFB9, GOLGB1, LYVE1, ENOSF1, AMY1C, PYCARD, ELOVL7, P4HA2, TTR, NISCH, IFI44, SLC2A5, MRPL33, SGK1, LUZP1, PER2, RANBP3L, CALB2, H4C3, S1PR1, CRELD1, OGFRL1, TAF4B, RPRM, PRAG1, IVNS1ABP, POGLUT3, DYNLRB2, F3, STC1, BCAR3, APEH, CCN2, TGFBI, CH25H, ITGB2, S100A9, RGS19, IFI44L, TMEM125, GBP4, GCNA, TGFBR2, DDX17, TUBB2B, S1PR3, SDS, SLC7A1, PIR, ZFP36, H2BC5, SPOCK3, HLA-DRB5, UGCG, NLGN4Y, BTG1, ALDOC, ZNF483, RPS5, MOG, STOX1, MS4A6A, GNG11, GNG5, PRRG1, SLC2A3, ADGRV1, KCNS1, ADGRL4, CEP350, ATP6V0E2, COL4A5, ODC1, RPS11, FAIM, SLC44A1, KAT2B, DIO2, MGAT4C, CLCA4, CPXM2, CA12, ABCA8, SERPINB1, USP3, DGUOK, SLCO1A2, RPL35A, ELOC, ERRFI1, DERA, SFTPD, THBS2, CD59, LARP7, ZNF488, SEMA4D, SLC4A4, LPAR6, TSPOAP1, SPARC, MFF, TNIK, CAV1, ABCB1, MERTK, ADM, EMP1, MTUS1, COX20, RPL38, CYYR1, SLC1A3, ZMAT2, ARL17A, PRUNE2, KCTD20, TLR7, CYP4F11, TPST1, FAM184A, SIK1, RNF113A, LAMB1, RBM47, PTPN1, ERMAP, DNAJB11, CTNND2, PDK4, HSPD1, TCF25, GPR62, DOCK2, GJB1, GPNMB, PLOD2, GPSM2, CIDEA, HSPA2, MAP6D1, RGS1, TMX1, PCDH18, CD14, PCMTD1, SESN1, DOCK8, APBB1IP, AHCYL2, SESTD1, RGR, MS4A7, PALS1, SLCO2A1, SERPINE2, SLCO3A1, GJA1, FPR1, CD93, GREM1, OMD, SLC11A2, ANXA5, MXD1, PXK, RSPH4A, HEBP2, SCNN1A, SERGEF, CNTN2, EIF1AY, GLUD1, CAMKK2, EPSTI1, HLA-DRB1, AP4B1, CRIPT, CLIC6, HNRNPU, TBXAS1, RPS4Y1, CFAP70, B3GLCT, OLFM4, MAP7, HES5, ADHFE1, STX11, UBE2O, CTNNA1, USP36, AGA, ACTR3, GFOD1, TOR2A, PLA2G4C, TMEM87A, EVI2B, CADM1, ACTG2, CAVIN2, USF1, FADS1, HFE, MYOF, SVBP, NIPA1, GNPDA1, KCTD10, PTPRB, RAD21, C7, CERS5, TMED4, APCDD1, CAPN3, PTPRG, IL1R1, PGK1, PDE8B, SLAIN1, CXCL11, DIP2B, ABHD12, SSPN, AAK1, FRS3, ANKRD37, SMC3, ANKS1A

Column: Table4.xlsx-red_module-Unnamed_0
Genes (479): ZNF692, CMTM3, RAMP2, EPHA8, ANO2, ASH1L, RCAN3, SERINC4, ALPG, EIF5, GPR153, SOSTDC1, GBF1, BCR, MYO5C, RPTN, MKNK2, CYLD, MUCL3, SIT1, TFE3, RTP4, CREB3L2, LRFN1, ARSD, OR2A42, OGT, ANKRD53, SUPT6H, SH2D5, FHIP1B, GCHFR, AGAP6, SLC66A1, CCL8, LPCAT3, SERPINB7, RBM25, CPT1A, HOXA7, U2AF1L4, PRKAB2, CHD4, HS2ST1, EXOC7, AQP1, DPF1, PDRG1, COMMD2, ACE2, ITGA7, PRTN3, MPHOSPH6, PBLD, WHRN, SLC13A3, HCN3, SNX16, HOXA6, CXCL10, OSGEP, ACADS, HDAC6, CXCL17, SYT5, RTTN, ADCY9, TMEM165, SNX8, GDAP1L1, XPNPEP2, MAB21L1, IRAK2, EMP3, TBC1D20, TMEM184C, BIVM, CCL28, ZSWIM4, CNTNAP4, KLHL32, CALR, LMNA, TLCD1, TCTA, PTPN7, TIRAP, SLC5A6, IRF2BP1, BTG2, TRAF7, FZD1, SNRPD3, IRF3, SRD5A3, SYNJ2, FGF23, TIPE2, ADM2, FIBCD1, PM20D1, DPM2, DSCAM, MFAP4, ABCC10, PFKL, CBX3, TREML1, IQSEC3, GK5, CYP3A43, LUZP2, CD164, SACK1F, PLP2, CORO7, DHRS12, KIZ, PCGF3, ZNF451, ANKRD13B, C1QL1, FAM89B, VNN1, WWP2, ALPI, SPI1, ECSCR, ELMOD3, NCKAP5L, NONO, ATXN10, HOXB6, EHMT2, SMU1, OR2T6, GPR141, CLN5, KLK10, FFAR3, RBCK1, RNASEH2C, OAS1, EFNA4, LGALS12, TM7SF2, RFXAP, SHKBP1, SLC23A1, SCP2, ZNF514, ASCL2, TNXB, CHPF, HOXC10, RPL3, SLCO1B1, SIGLEC5, CYP11A1, SIPA1L3, EIF3C, ERF, TGM3, HSPG2, SEMA6B, PCNX3, NCF4, UBE2W, NR2C1, KLHL35, PRAF2, TPRA1, CEMIP2, TAPBP, SREK1, GUCA1A, TAB1, PCYOX1, PARVB, HCN4, SSX5, VMP1, GCC2, SLC38A6, UPK1A, KRI1, DFFB, FAM178B, MS4A15, GP6, ANKZF1, SPATA20, VARS1, S100A1, SPMAP2, SP2, ZNF503, UBALD2, OR2T11, ZNF74, MYH14, FKBP8, MAPK15, BMP1, PGLYRP4, SLC22A15, GDPD4, IRX1, MGAT5B, NHLH1, CDCA4, STX10, ALDH1L2, KRT84, CBFA2T3, FRMPD3, KCND3, SP6, SH3PXD2B, FXR2, RPAP2, DHCR7, APBB3, FUT8, C1QTNF6, NHLRC2, XCR1, DLL3, INSM1, CTDNEP1, GNA14, LIF, ACTRT1, GTF2H3, EXOC1, ODF4, CCDC88A, TNFRSF10C, PTAFR, CTSW, AOC2, EIF5A, CPAP, SRSF5, SLC16A2, TPX2, SCAF1, KRTAP13-1, CLN6, SPACA4, SPRY4, PLD2, PFKFB2, RUNX2, SGCA, CBR1, DEFB123, CNTNAP5, SASS6, CLCN1, CNOT8, MAU2, POR, RAC3, TNFRSF9, MESD, PLK1, GPKOW, TAS2R4, IRF2, EIF2B1, CNKSR1, SNX6, ARX, CDC42EP1, SCN7A, OR4F21, TRIM52, FAM135B, P2RY13, MED1, ARHGEF17, BAZ2A, ELOA, GPA33, KCNMB1, MUC6, PDK2, RPS6KL1, EGFR, MAGEA12, RXRG, PRR12, NKTR, UTP14A, PLPP1, PADI1, STAC2, ZNF789, SRFBP1, GIPC1, HDGF, HAAO, RNF123, XPO7, TBC1D31, NR1D1, PRDM9, SYT3, AGRN, ACBD4, WDR19, VN1R2, CD55, AIP, KCNA6, EPYC, EPHA10, NAALAD2, EXOSC10, TIE1, FAM131C, KCNA2, APBA3, ACER3, HUWE1, COA3, PPM1L, PAX7, C6, ANKRD39, EIF4EBP2, MYOZ1, ARMC6, ACP4, POLR2J2, HCK, IFNL2, CC2D1A, PCBP2, TTC7B, NALF2, PHKA1, NETO1, USP33, NABP2, SNAPC2, TENM2, AASDH, RNF167, PDCD7, PTPDC1, RGS6, DNAJB2, SIGIRR, HOXB1, NEDD4, OR51D1, BCAM, TMEM198, NCAN, CD200, ULK3, NSUN2, CHRNE, EIF5B, FMO2, ERBIN, RBMX2, CNN2, IP6K3, OR52D1, ATP1A3, EFCAB3, POLR1G, TMEM222, SELENOW, RWDD2B, TAOK2, SLC16A10, HOXC6, TMEM109, CD4, FKBP10, IL17RC, LRRC46, OR52E6, FCHO2, BOK, RAB1B, VIPR1, PRLR, ARAF, CRB3, MRI1, ADAP1, ERI3, RYR1, SNX32, INPP5J, HS3ST3A1, CEACAM19, PLCB1, FIZ1, IFNAR2, PLA2G4E, DUOX2, HOXD3, WNT7A, DMRTB1, KHK, DPYSL5, HAP1, CNTLN, INTS2, COL8A2, PPP6R2, ATG5, LIPK, AQP12A, FGF11, AQP7, FCGR3A, HDAC7, OR52N2, MED14, ALPK3, BTLA, CLDN9, CCDC66, PPP1R13L, ARL4D, MAP2K7, NPR2, FGFBP3, TRIM41, HBA2, MED21, SEMA4G, LYPD3, GFRA4, HSPB6, IGF2BP1, FAM193B, SULT2B1, TRIML1, TRIM26, PLEK, SERPINH1, SLC35G6, TRIT1, NEK11, PSENEN, CD79A, SLC38A11, CEP83, TMEM184B, IL17C, PPIF, FZD8, ZNF576, CCDC33, NRG3, ATP2B4, EME2, OR2T12, MAP3K14, GTF2F1, RBM12, LRP2BP, SDC3, DRC11, HLA-DQB2, CD1C, GALNT17, SLC2A11, CHRNA2, GPC6, SPRR1B
